Paper: PMC5637928
Source: Rummagene, which extracts columns of genes from supplementary tables. Genes are given as human symbols even where the study used another organism, and not in the table's order.

Column: mmc1.docx-0-Code
Genes (8): RGN PPP1CB ASAH1 BCAM INSR TBXT BTN1A1 LTA
